Source: Rummagene, which extracts columns of genes from supplementary tables. Genes are given as human symbols even where the study used another organism, and not in the table's order.

Genes (11): CYP4F3, TAS2R19, CES1, PRR4, OR2T34, FLT1, HLA-B, ZNF91, JAK1, INSR, KDR
Column: 1753-6561-5-S9-S53.nxml--Unnamed_0
Caption: Table **1**  Analysis of genes in relation to trait Q1 using the simple strategy, the alternative strategy based on more specific hypotheses, and the combined analysis with appropriate adjustment for multiple testingGeneFLT1OR2T34KDRPRR4JAK1CYP4F3TAS2R48ZNF91HLA-BINSRLOC645118CES1

Paper: PMC3287891
